Source: Rummagene, which extracts columns of genes from supplementary tables. Genes are given as human symbols even where the study used another organism, and not in the table's order.

Genes (623): ACAN, ACKR4, ACOT11, ACOT7, ACTA1, ACTN2, ADAMTS16, ADAMTS19, ADAMTS20, ADAMTS5, ADCY1, ADCY2, ADCY5, ADGRE1, ADGRG2, ADGRL1, ADM2, AGBL1, AGBL4, AGTRAP, AIF1L, AKIP1, AKR1C1, ALDH1L2, AMBP, AMIGO2, ANK2, ANKK1, ANKRD28, ANKUB1, ANOS1, ANXA8, APOD, AQP3, AQP5, AREG, ARHGAP23, ARHGAP44, ARHGDIG, ARHGEF4, ARL14, ARL9, ARMC3, ARMCX2, ARPC2, ASRGL1, ATP10A, ATP1A4, ATP2B2, ATP2B3, ATP6V1G2, B3GALT1, B3GALT6, B3GAT1, B4GALNT1, B4GALNT4, BAMBI, BICC1, BICRAL, BLCAP, BMAL2, BPI, BPIFB2, BRSK1, BRSK2, C12orf75, C19orf33, C1QL4, C1orf174, C1orf74, C2orf72, C3orf70, C6orf89, CACNA1D, CACNA1H, CACNA2D1, CACNA2D2, CACNB4, CADM1, CAMKV, CAND2, CAPN9, CAPZB, CASP5, CBLN2, CBLN4, CCDC110, CCDC180, CCDC39, CCN5, CCND1, CD70, CDC42, CDH7, CDKN2A, CDKN2B, CEACAM1, CERS1, CFAP20DC, CFAP221, CFAP43, CFAP90, CFAP91, CFHR3, CHDH, CHRM1, CHRNA1, CIART, CILP, CIMAP1C, CLCA4, CLEC2B, CLMB, CLPSL2, CLSTN1, CLVS2, CNTN1, COBL, COL17A1, COL2A1, COL6A3, COL9A1, COLEC12, CORO1C, COX7B2, COXFA4L2, CP, CPA6, CPLANE2, CPOX, CPTP, CRABP1, CRACD, CRHR1, CSAG1, CSF3, CSTA, CTNNBIP1, CTNND2, CTSV, CXCL1, CXXC4, CYBRD1, CYP46A1, DAAM2, DACT3, DAGLA, DCBLD2, DCLK1, DCLK2, DCUN1D2, DDAH1, DDIT4, DDIT4L, DDR2, DIRAS1, DLK1, DMRT1, DNAH17, DNAH3, DNAH6, DNAI1, DNAJC22, DOK5, DOK6, DPY19L3, DSC1, DUSP11, DUSP7, DUSP8, ECM2, EFHD1, EFNB3, ELAPOR1, ELOVL2, EML1, EMX2, ENHO, ENPP1, ENPP3, EPHA2, EPHA7, ESRRG, EXOSC10, EXTL1, F2RL1, F3, F7, FADS2, FAM133A, FAM180B, FAM184B, FAM25A, FARP1, FBN3, FBXL13, FBXO27, FERMT2, FGFBP1, FGFBP2, FGFR1, FGFR3, FKBP1A, FOLR1, FOSL1, FOXD3, FOXJ1, FOXN1, FREM2, FRMPD3, FRY, FSCN1, FURIN, FUT9, FXYD3, GABBR2, GABRB2, GALNT15, GALNT17, GATA5, GBP6, GCSAM, GDF1, GFRA3, GJB5, GLB1L2, GLTP, GLYATL2, GNA15, GNMT, GPR137C, GPR143, GPR173, GPR87, GREM2, GRIA2, GRIN2C, GSDME, GSTM1, GSTM3, GSTP1, GUCY1A2, HAS3, HCAR2, HDGFL1, HECW1, HES2, HOXC4, HSD17B3, HSPA13, HSPA2, HSPB1, HTATIP2, HTR2A, ICA1L, ICMT, IER5, IGSF1, IGSF5, IL17RB, IL20RB, IL22RA1, IL31RA, INSYN1, IQCN, IRF6, ITGA11, ITGA3, ITGA5, ITGA8, ITIH6, JAG1, JPH3, KBTBD11, KBTBD12, KCNA1, KCNB1, KCNH1, KCNJ15, KCNK5, KCNN2, KCNQ2, KCNQ4, KCNV1, KERA, KIAA1210, KIF1A, KIF5A, KLHL41, KRT1, KRT31, KRT81, KSR2, KY, KYNU, LAMA3, LAMC2, LBP, LCE1C, LDHD, LDLRAP1, LEFTY2, LGALS7B, LINGO1, LMO7, LONRF1, LONRF2, LOX, LPIN2, LRAT, LRATD1, LRRC17, LRRC47, LRRN2, LY6D, LYPLA2, MAGEA1, MAGEA12, MAGI2, MAOA, MAPKBP1, MAST1, MATN2, MATN4, MCF2L, MDGA2, MEF2C, MEGF10, MFN2, MGAT3, MITF, MKX, MMP28, MPP2, MPPED2, MROH6, MRPL20, MRTO4, MSI1, MT2A, MVK, MYBPC1, MYH15, MYO7B, MYRF, MYRIP, NAA11, NAP1L3, NCR3LG1, NDNF, NDST3, NEGR1, NELL1, NETO1, NEXMIF, NHSL2, NIPSNAP3B, NKAIN3, NKX2-3, NLGN3, NOC2L, NOL4, NOL4L, NOMO3, NPBWR1, NPTX2, NRG3, NRXN2, NRXN3, NXPH3, OGN, OPRD1, P2RX2, PARD3B, PCDH11X, PCDH20, PCDH9, PCDHB3, PCDHGA9, PCP4, PCSK2, PCSK9, PDE4B, PDE9A, PDGFRL, PDZD4, PDZRN3, PEDS1, PEG3, PENK, PERM1, PEX10, PHLDA3, PIANP, PIEZO2, PIP5K1B, PITX2, PKDREJ, PLAT, PLAU, PLCB3, PLCB4, PLCH1, PLCH2, PLEK2, PLEKHH2, PLEKHN1, PLLP, PLP1, PNLIPRP3, PNMA3, PNMA6A, PNMA8A, PODN, POPDC1, PPARA, PPEF1, PPM1E, PPP1CA, PPP1R14B, PPP1R1A, PRDM6, PRLR, PRNP, PROCR, PRRG3, PRSS33, PSMA4, PSPH, PTCHD1, PTGES, PTGS1, PTHLH, PTPRD, PUSL1, PXN, PYGO1, RAB30, RAB38, RAB7B, RALYL, RAMP1, RANBP3L, RAP2B, RBP1, RBPMS2, RBSN, RCC1, RCC2, RCE1, RECK, REEP1, RELN, REM2, RER1, RET, RGL3, RGS11, RHOD, RIN1, RNASE4, RNASE7, ROR1, RPS6KA1, RPS6KA4, RSPO1, RSPO2, S100A2, SALL4, SCGB2A1, SCN1A, SCRG1, SCUBE3, SDC2, SEMA4B, SERINC2, SERPINB3, SERPINE1, SESN2, SFN, SH2D3A, SH2D5, SH3BP5, SH3GL2, SH3TC1, SHISA9, SLAIN1, SLC12A1, SLC26A7, SLC2A10, SLC2A13, SLC2A9, SLC35F1, SLC37A2, SLC38A3, SLC45A3, SLC4A4, SLC5A12, SLC5A3, SLC66A1, SLC75A1, SLC9A3, SLIT3, SLITRK5, SMAD9, SMARCD3, SMIM3, SMOC2, SNAP91, SNED1, SNTB1, SNTG2, SNX32, SOCS1, SORBS1, SOX11, SOX15, SOX8, SPATA13, SPEF2, SPON1, SRARP, ST6GAL1, ST6GAL2, ST8SIA5, STON2, STUM, STXBP5L, STXBP6, SULF2, SUSD5, SYNGR1, SYT13, SYTL1, SZRD1, TAF12, TBC1D2, TBX15, TBX18, TCEAL2, TCN1, TEX15, TFF3, THBD, THBS4, TIMP2, TIPIN, TLCD3B, TLX1, TM4SF19, TMEM132E, TMEM171, TMEM179, TMEM213, TMEM222, TMEM250, TMEM51, TMEM52B, TMEM59L, TMEM8B, TMPRSS2, TNFSF9, TNS1, TNXB, TOX3, TP53AIP1, TP63, TPRG1L, TRIM71, TRNAU1AP, TRO, TRPS1, TTC3, TTC39A, TTYH1, TUB, TUBA1C, TUBA4A, TUBA8, TUBB3, TUBB4A, TXNDC17, UGT1A10, UMODL1, USH1C, USP49, VAMP3, VCX, VMA22, VWC2, VXN, WDR17, WDR72, WFDC5, WIF1, WNK3, WNT10A, WNT7A, WRAP73, WSCD2, WT1, YBX2, ZBTB10, ZBTB20, ZBTB8B, ZCWPW2, ZDHHC15, ZEB1, ZFR2, ZMYND10, ZNF175, ZNF233, ZNF239, ZNF280B, ZNF284, ZNF404, ZNF417, ZNF469, ZNF483, ZNF529, ZNF541, ZNF704, ZWILCH
Column: mmc6.xlsx-METASquamousvsMETA_DEgenes-Genes
Caption: SFN, FOXN1, LCE1C, AQP3, EPHA2, and TP63; FDR Benjamini & Hochberg [B&H] = 0.003; **Data S5**  Data S5. Lists of unique DE genes for metaplastic-squamous and metaplastic-claudin-low histologic type, related to Figure 5

Genes (1601): AADAC, AARD, ABCA3, ABCA8, ABCC2, ABCC4, ABCD2, ABI3, ABI3BP, ACAP1, ACOXL, ACP3, ACSL1, ACSL4, ACSL6, ACSM5, ACSS1, ACTN2, ACTRT3, ACVR1C, ACY3, ADAMDEC1, ADAMTS1, ADAMTS18, ADAMTS19, ADAMTS3, ADAMTS8, ADAMTSL3, ADAP2, ADCY10, ADCY2, ADCY7, ADCYAP1, ADGRD1, ADGRE1, ADGRE2, ADGRF1, ADGRG3, ADGRG5, ADGRG6, ADGRL3, ADH1B, ADH1C, ADIPOQ, ADM5, ADPRH, ADRB1, AGAP2, AGER, AGMO, AGPAT4, AICDA, AIM2, AKAP19, AKAP3, AKAP6, AKR1C1, AKR1C2, AKR1C3, AKR1E2, AKT3, ALDH1A1, ALDH1A2, ALDH1L1, ALK, ALKAL2, ALOX5, ALX4, AMIGO1, AMN, ANGEL2, ANGPT1, ANGPTL1, ANGPTL2, ANGPTL5, ANGPTL7, ANK2, ANKLE1, ANKRD33B, ANKRD44, ANKRD45, ANO3, ANXA1, ANXA2R, AOAH, AOC1, AOC2, AOX1, APBB1IP, APOBEC3A, APOBEC3C, APOBEC3G, APOE, APOL1, APOL3, APOL6, AQP7, AQP9, ARHGAP15, ARHGAP25, ARHGAP27, ARHGAP30, ARHGAP32, ARHGAP4, ARHGAP9, ARL4C, ARRDC3, ARRDC5, ARSF, ARV1, ASAP1, ASB2, ASGR2, ASIC4, ASIP, ATF3, ATP10B, ATP10D, ATP11B, ATP11C, ATP13A4, ATP13A5, ATP5F1E, ATP6V1E1, ATP8A2, ATP8B4, AVPR2, B3GALT2, B3GAT1, B3GNT5, B3GNT7, B4GALT1, BACH2, BAG1, BANK1, BARX1, BCAN, BCL11A, BCL2A1, BEND4, BFSP1, BHLHE22, BHMT2, BICD1, BIN1, BIN2, BLACAT1, BLK, BMP2, BMP3, BMP6, BMP7, BMPER, BMX, BOC, BPI, BRDT, BTK, BTLA, BTN2A2, BTN3A1, BTNL8, C10orf105, C10orf90, C11orf21, C14orf180, C16orf54, C1QA, C1QB, C1QC, C1QL4, C1R, C1S, C1orf115, C1orf116, C1orf162, C2, C20orf203, C2CD2, C3AR1, C4orf50, C5AR1, C5orf58, C7, CA4, CACHD1, CACNA1B, CACNB4, CALB2, CALCB, CALHM1, CALHM6, CAPN3, CAPN5, CAPNS2, CARD11, CARD16, CARD6, CASP1, CASP10, CASS4, CAVIN2, CAVIN4, CBX2, CCDC3, CCDC82, CCDC88A, CCL13, CCL14, CCL17, CCL18, CCL19, CCL2, CCL21, CCL23, CCL24, CCL25, CCL4, CCL5, CCL7, CCL8, CCM2L, CCNE1, CCR1, CCR10, CCR2, CCR4, CCR5, CCR8, CD101, CD163, CD163L1, CD180, CD19, CD2, CD200R1, CD209, CD226, CD244, CD247, CD27, CD274, CD28, CD300E, CD300LB, CD300LF, CD300LG, CD36, CD37, CD38, CD3D, CD3E, CD3G, CD4, CD40LG, CD48, CD5, CD52, CD53, CD6, CD69, CD7, CD70, CD72, CD74, CD79A, CD79B, CD80, CD84, CD86, CD8A, CD8B, CD96, CDC42EP3, CDCA7, CDK6, CDKL1, CDKN2A, CEACAM21, CEACAM4, CEBPA, CELF2, CELF4, CEP112, CEP126, CEP85L, CERS3, CFAP68, CFH, CHAC1, CHIT1, CHL1, CHMP5, CHODL, CHRDL1, CHRM1, CHST2, CIDEA, CIDEC, CIITA, CKMT2, CLCN4, CLCN5, CLDN10, CLDN16, CLDN2, CLEC10A, CLEC17A, CLEC1A, CLEC2B, CLEC4C, CLEC4D, CLEC4E, CLEC6A, CLEC7A, CLIC2, CLIC3, CLIC5, CLIC6, CLIP4, CLNK, CLTCL1, CMPK2, CMTM2, CNGA1, CNGB1, CNKSR2, CNR1, CNR2, CNTFR, CNTN5, CNTNAP3, CNTNAP3B, COL19A1, COL20A1, COL22A1, COL25A1, COL26A1, COL4A3, COL4A4, COLEC11, COLGALT2, CORO1A, COX17, COX20, COXFA4L3, CP, CPA4, CPAMD8, CPNE5, CPVL, CPXM2, CR1, CR2, CRABP1, CREB3L3, CRHBP, CRHR1, CRTAM, CRYAB, CRYBB2, CRYBG3, CRYM, CSAG3, CSF2RB, CSF3, CSGALNACT1, CSRP2, CST7, CSTA, CTLA4, CTRL, CTSC, CTSL, CTSS, CTSW, CUBN, CUX2, CXCL1, CXCL10, CXCL11, CXCL9, CXCR3, CXCR4, CXCR6, CXorf65, CYBB, CYLD, CYP24A1, CYP26B1, CYP27C1, CYP2U1, CYP39A1, CYP4F3, CYP8B1, CYRIA, CYSTM1, CYTH1, CYTH4, CYTIP, DAAM2, DAB2, DAP3, DAPK1, DCHS2, DCLK2, DCT, DDC, DDN, DDX43, DDX60, DDX60L, DENND2C, DEPP1, DGKG, DHRS9, DIPK2A, DISC1, DLGAP3, DLX1, DLX3, DLX5, DLX6, DMAC2, DMD, DMRT2, DMRT3, DMRTA1, DNAAF11, DNAH11, DNAH8, DNAJC5B, DNAJC6, DNER, DOCK11, DOCK2, DOK2, DOK3, DPEP2, DPF3, DPP6, DPPA4, DPT, DPYSL2, DPYSL4, DRC12, DRC8, DUSP26, DYNC1I1, DYNLT3, DYRK2, DZIP1, EDA, EDARADD, EDN1, EEF2, EGFL6, EGFR, EIF2A, EIF2AK2, EIF2D, EIF3C, EIF3F, ELN, ELOVL5, EMC4, EMILIN2, EMILIN3, EN1, EN2, ENC1, ENPP2, ENPP4, ENPP6, ENSA, ENTHD1, EOMES, EPB41L2, EPHB1, EPHB2, EPHB6, EPHX4, EPSTI1, ERICH5, ERO1B, ERRFI1, ESPNL, ESR2, ETS1, ETV3L, ETV5, EVI2A, EVI2B, EYA1, EYA2, F10, F5, FABP4, FABP5, FABP6, FAM107A, FAM135A, FAM153A, FAM171A1, FAM180B, FAM181B, FAM20A, FAM3D, FAM78A, FAM89A, FAS, FASLG, FATE1, FBLN5, FBXO39, FCER2, FCGR1A, FCGR2B, FCGR3A, FCGRT, FCN1, FCRL1, FCRL2, FCRL3, FCRL4, FCRL5, FCRL6, FCRLA, FERMT1, FERMT3, FFAR4, FGF10, FGF17, FGF2, FGF9, FGFBP2, FGR, FHL1, FLI1, FMNL2, FMO2, FOLR1, FOXC1, FOXD2, FOXD4L6, FOXI3, FOXN2, FOXN3, FOXP2, FOXP3, FPR2, FPR3, FREM1, FRMD3, FRMPD4, FSD1, FSD2, FUOM, FUT4, FUT7, FUT9, FXYD2, FXYD6, FYB1, FYN, G0S2, GAB3, GABRE, GABRP, GABRQ, GAL3ST4, GALNT12, GALNT13, GAREM1, GATA6, GBP1, GBP4, GBP5, GBP6, GCOM1, GDF10, GFI1, GFRA3, GGPS1, GGTA1, GIMAP1, GIMAP2, GIMAP4, GIMAP5, GIMAP7, GIMAP8, GIPC2, GJA1, GJB7, GJC2, GLIPR1, GLIPR2, GLP2R, GLS, GLT1D1, GLUD1, GLYAT, GLYATL2, GMFG, GNAI1, GNAL, GNAS, GNG2, GNGT2, GNLY, GOLPH3L, GP1BA, GPAT2, GPBAR1, GPD1, GPHA2, GPIHBP1, GPNMB, GPR15, GPR150, GPR156, GPR158, GPR17, GPR171, GPR174, GPR18, GPR183, GPR37, GPR42, GPR55, GPR65, GPR78, GPR88, GPX2, GPX3, GRAP2, GRIK1, GRIN2B, GRIP2, GRM6, GSN, GSPT2, GTSF1, GTSF1L, GUCY2C, GZMA, GZMB, GZMH, GZMK, GZMM, HAPLN3, HAVCR2, HCK, HCLS1, HCST, HEATR9, HEPACAM, HERC5, HESX1, HGFAC, HIF3A, HK3, HKDC1, HMCN2, HMGN5, HMSD, HNRNPK, HORMAD1, HOXA1, HOXA13, HOXA4, HOXD1, HOXD3, HPSE, HPSE2, HR, HRCT1, HRH2, HS3ST1, HS3ST3B1, HS3ST5, HSD11B1, HSD17B13, HSD17B8, HSF5, HTR2B, HTR3A, HTRA4, HYCC1, ICAM2, ICOS, ID4, IDO1, IDO2, IFFO1, IFI16, IFI27, IFI44, IFI44L, IFIT1, IFIT2, IFIT3, IFNG, IFNL1, IGF1, IGF2BP2, IGF2BP3, IGFBP3, IGFBP5, IGL, IGSF6, IKZF1, IKZF3, IL10RA, IL12B, IL12RB1, IL15, IL17RE, IL18BP, IL18R1, IL18RAP, IL1RAPL2, IL2, IL21R, IL22RA1, IL22RA2, IL2RA, IL2RB, IL2RG, IL33, IL34, IL4I1, IL5RA, IL6, IL7, IL7R, IMPG2, INA, INAVA, INHBE, INMT, INPP5D, INTS6L, IPCEF1, IRAG2, IRF4, IRF8, ISL2, ITGA4, ITGAD, ITGAX, ITGB2, ITIH5, ITK, ITPK1, ITPKA, ITPRID1, IVL, JAK3, JAKMIP1, JAKMIP2, JAML, JAZF1, JPH3, JRKL, KBTBD8, KCNA2, KCNA3, KCNAB2, KCNH8, KCNIP2, KCNJ10, KCNJ12, KCNJ16, KCNK1, KCNK10, KCNK5, KCNK7, KCNT2, KCTD16, KIAA0040, KIAA0319, KIAA0408, KIAA1755, KIF12, KIF17, KIF19, KIF26A, KIF9, KIFC3, KIR2DL4, KIR3DL2, KIRREL3, KL, KLF14, KLHL13, KLHL30, KLHL31, KLHL34, KLHL6, KLK1, KLK10, KLK3, KLRB1, KLRC1, KLRD1, KLRF1, KLRK1, KPNA5, KRT72, KRT83, L3MBTL3, LAG3, LAIR1, LAIR2, LAMP3, LAPTM5, LAT, LAX1, LCAT, LCK, LCN10, LCP2, LCT, LEFTY2, LEMD1, LEP, LGMN, LHFPL2, LHX2, LILRA4, LILRA5, LILRA6, LILRB1, LILRB2, LILRB3, LILRB4, LILRB5, LIPC, LIPG, LIPK, LMO4, LOXL4, LPCAT2, LPL, LPO, LPXN, LRIG3, LRP12, LRRC2, LRRC25, LRRC8C, LRRD1, LRRK2, LRRN3, LRRN4, LRRN4CL, LSP1, LTA, LTAP1, LTB, LTK, LVRN, LY6H, LY75, LY9, LY96, LYL1, LYN, LYSMD2, LYSMD4, LYZ, LZTFL1, MAF, MAGED4, MAGED4B, MAGEH1, MAL, MALL, MAML2, MAMLD1, MANSC4, MAP1B, MAP1LC3A, MAP2, MAP2K4, MAP3K14, MAP4K1, MAP7D3, MAPK4, MAPRE2, MARCKS, MARCO, MAST1, MATN2, MATN4, MBNL3, MCEMP1, MCF2, MCF2L2, MCOLN2, MCOLN3, MCTP1, MDFIC, MDGA2, ME1, MECOM, MEFV, MEI1, MEIS2, MEP1A, MERTK, METTL15, METTL25B, MFNG, MGAT1, MGAT3, MIA, MID1, MILR1, MIXL1, MLKL, MMD, MMP1, MMP12, MMP3, MMP7, MMP8, MNDA, MNX1, MOB3B, MOB3C, MOBP, MPDU1, MPEG1, MPZ, MRAP2, MRC1, MRPL24, MRPS27, MS4A1, MS4A4A, MS4A6A, MSR1, MSTN, MT1A, MT1X, MT2A, MTHFD1L, MUC15, MX1, MX2, MYBPC1, MYBPC3, MYH15, MYH6, MYL7, MYO10, MYO1F, MYO1G, MYO1H, MYO7B, MYO9B, MYORG, MYPN, NACA, NANOS1, NAP1L2, NCAM1, NCF1, NCF2, NCF4, NCKAP1L, NCMAP, NCOR2, NCR1, NCR3, NDRG2, NDST3, NECAB1, NEU4, NEURL3, NEXMIF, NFASC, NFRKB, NHSL2, NIBAN3, NIPAL1, NKAPL, NKG7, NLRC4, NLRC5, NLRP7, NMI, NMNAT2, NMT2, NOD2, NOL4, NOTUM, NPC1L1, NPM2, NPR1, NPR3, NR2F1, NR3C2, NRG2, NRN1, NRXN1, NSL1, NTN5, NTPCR, NUGGC, NWD1, OAS1, OAS2, OCA2, OGDHL, OLA1, OLAH, ONECUT2, OPCML, OPRK1, OR13A1, OR52N4, OSR1, OSR2, OXER1, OXGR1, P2RX1, P2RX7, P2RY1, P2RY10, P2RY6, P2RY8, PABPC5, PAG1, PAK3, PALM2AKAP2, PAQR8, PARP15, PARVG, PATL2, PAX1, PAX5, PBLD, PCARE, PCDHAC1, PCDHB10, PCDHB12, PCDHB13, PCDHB14, PCDHB16, PCDHB3, PCDHB4, PCDHB8, PCDHB9, PCDHGA6, PCDHGB2, PCOLCE2, PDCD1, PDCD1LG2, PDE1B, PDE3B, PDE8B, PDGFRA, PDHB, PEAK3, PEG3, PELI2, PEX11B, PGPEP1L, PHACTR2, PHF23, PHGDH, PHYHIP, PID1, PIK3AP1, PIK3CD, PIK3CG, PIK3R6, PILRA, PITPNM2, PITPNM3, PIWIL4, PKHD1L1, PKIA, PKP1, PLA2G2D, PLA2G4A, PLA2G7, PLAAT1, PLAC8, PLAG1, PLAGL1, PLBD1, PLCB2, PLCG1, PLCG2, PLCL2, PLCXD3, PLD1, PLD5, PLEK, PLEKHA2, PLEKHA5, PLEKHF1, PLEKHG1, PLGRKT, PLIN1, PLSCR1, PLTP, PLXND1, PMCH, PNOC, POGLUT3, POMC, POU2AF1, POU2AF3, POU2F2, POU6F1, PPARD, PPARGC1A, PPFIA2, PPFIBP1, PPP1R14C, PPP1R16B, PPP1R2, PPP1R3G, PPP2R2B, PRAM1, PRCD, PRDM1, PRDM16, PRDM5, PRDM8, PRELP, PRF1, PRG4, PRKAB1, PRKCA, PRKCB, PRKCQ, PRKD3, PROK1, PROK2, PROS1, PROX1, PRR18, PRR33, PRRG3, PRRT4, PRSS12, PSD2, PSMA8, PSMB9, PSTPIP1, PTAFR, PTCHD1, PTGDR, PTGDR2, PTGDS, PTGER2, PTGER4, PTGFR, PTGIR, PTGIS, PTPN14, PTPN22, PTPN7, PTPRC, PTPRCAP, PTPRO, PTX3, PVRIG, PYCR2, PYHIN1, QKI, QTMAN, RAB6B, RAB7B, RAET1L, RAMP3, RARRES1, RASAL1, RASAL3, RASGEF1B, RASGEF1C, RASGRF1, RASGRP2, RASGRP3, RASSF2, RASSF4, RAVER2, RBM15B, RBM38, RBMS1, RBP1, RBP4, RCSD1, REC8, RELN, RELT, REP15, RERGL, REV3L, RGL1, RGL4, RGMA, RGS18, RGS2, RGS20, RGS7BP, RHOH, RIN3, RIPK4, RIPOR2, RIPPLY1, RLN1, RLN2, RNASE1, RNASE6, RNF150, RNF166, RNF212, RNF24, RNPEP, ROPN1, ROPN1B, RPL29, RPRM, RSAD2, RSL1D1, RSPO3, RSPO4, RTL5, RTP4, RTP5, RUBCNL, RUNX3, RYR1, RYR3, S100A9, S100B, S1PR2, S1PR4, SAA4, SAMD11, SAMD3, SAMD9, SAMD9L, SAMHD1, SAMSN1, SASH3, SCAND3, SCARA5, SCD5, SCHIP1, SCIMP, SCML4, SCN11A, SCN2A, SCN3B, SCN9A, SDCBP2, SDHC, SEL1L3, SELPLG, SEMA4D, SERPINB5, SERPINB9, SERTAD2, SFRP1, SGMS2, SGTB, SH2D1A, SH3GL3, SH3KBP1, SHISA9, SHQ1, SIGLEC1, SIGLEC10, SIGLEC11, SIGLEC16, SIM2, SIRPA, SIRPB1, SIRPB2, SIRPG, SIT1, SIX3, SLA, SLA2, SLAIN1, SLAMF1, SLAMF6, SLAMF7, SLAMF8, SLC12A1, SLC12A5, SLC13A3, SLC15A3, SLC16A7, SLC19A3, SLC1A1, SLC1A3, SLC22A3, SLC24A3, SLC24A4, SLC25A20, SLC25A27, SLC25A34, SLC26A9, SLC2A12, SLC30A1, SLC31A2, SLC37A2, SLC38A4, SLC40A1, SLC45A1, SLC47A1, SLC5A5, SLC67A1, SLC6A14, SLC6A3, SLC7A10, SLC7A3, SLC7A7, SLC9A2, SLC9A6, SLC9A9, SLCO1A2, SLCO2B1, SLFN11, SLFN12L, SLITRK2, SMAD9, SMCO4, SMIM10, SMIM3, SNAI3, SNAP29, SNAP91, SNAPIN, SNORC, SNTB1, SNX20, SNX21, SOCS1, SOD3, SOX11, SOX2, SOX6, SP140, SP9, SPA17, SPAAR, SPACDR, SPCS1, SPEG, SPI1, SPMIP4, SPN, SPOCK2, SREBF1, SRGN, SRSF12, SSTR1, SSTR3, ST6GALNAC1, ST6GALNAC5, ST8SIA1, ST8SIA4, STAB2, STAC, STAC2, STAC3, STAG3, STAMBPL1, STAP1, STAR, STARD9, STAT1, STAT4, STK26, STK33, STK38, STON1, STOX2, STXBP3, STXBP5L, SUCLG2, SULT1C2, SUSD2, SV2B, SVOPL, SYCE1L, SYNM, SYT11, SYT15, TACR1, TAF12, TAGAP, TAP1, TAP2, TATDN3, TBC1D10C, TBX21, TCEAL2, TCF15, TCF7L2, TCHH, TCL1A, TCN2, TDRD1, TDRD6, TEC, TENM1, TESPA1, TFEC, TGFBR2, TGM1, TGM5, THBS4, THEMIS, THEMIS2, THYN1, TIFAB, TIGIT, TIMD4, TLDC2, TLE4, TLR1, TLR10, TLR4, TLR7, TLR8, TLX1, TMBIM1, TMC1, TMC8, TMCC2, TMCC3, TMCO1, TMEM100, TMEM131L, TMEM132B, TMEM150B, TMEM156, TMEM237, TMEM240, TMEM255A, TMEM273, TMEM38A, TMEM45A, TMEM52B, TMEM65, TMEM74B, TMEM9, TMIE, TMPRSS4, TMPRSS5, TMX2, TNFRSF13B, TNFRSF13C, TNFRSF1B, TNFRSF4, TNFRSF8, TNFRSF9, TNFSF13B, TNFSF14, TNFSF15, TNFSF8, TNFSF9, TNIP3, TNMD, TNNT2, TOGARAM2, TOMM20, TOR4A, TOX, TOX2, TPM4, TPTE2, TRABD2A, TRAF1, TRAF3IP3, TRAF7, TRARG1, TRAT1, TRDN, TREML2, TRH, TRHDE, TRIM2, TRIM22, TRIM55, TRIM72, TRIM73, TRIM74, TRIML2, TRPC1, TRPM3, TRPM6, TRPM8, TRPV2, TRPV3, TSG101, TSNAX, TSPAN11, TSPAN12, TSPAN2, TSPAN32, TTC24, TTC38, TTC7A, TTLL7, TUFM, TULP1, TWIST1, TWIST2, TXK, UBASH3A, UBASH3B, UBE2E2, UBL4B, UBQLNL, UCHL1, UFC1, UGT2B11, UGT2B7, UGT3A2, UGT8, ULBP1, ULBP3, UMODL1, UNC80, UQCRC2, UROC1, USH1G, USP2, USP44, UST, UTS2B, VASN, VEGFD, VIM, VNN2, VPREB3, VSIG4, VSIR, VSTM2L, VSTM5, VTN, VWA3B, VWCE, VWDE, WAS, WDFY4, WDR41, WFIKKN2, WIPF1, WNT10A, WNT10B, WNT6, WSCD2, WT1, WWC2, XAF1, XCL1, XCL2, XCR1, XG, XK, XPNPEP2, XTBD1, YWHAE, ZAP70, ZBED2, ZBP1, ZBTB21, ZBTB32, ZBTB44, ZC2HC1A, ZC3H12C, ZC3H12D, ZCCHC18, ZDHHC14, ZEB2, ZIM2, ZNF334, ZNF454, ZNF462, ZNF488, ZNF502, ZNF503, ZNF521, ZNF676, ZNF683, ZNF80, ZNF831, ZNF99
Column: mmc4.xlsx-CRIBvsREST_RAWDEgenes-Genes
Caption: expression signatures containing significant upregulated genes associated with these six rare subtypes (Figure 2A; **Data S3**)  Data S3. Lists of upregulated genes and gene signatures enriched via GSEA according to “raw” and “mol-sub” comparison strategies for 6 special histologic types, Related to Figure 2, Figure 3, Figure S2, and Figure S3

Genes (739): A2ML1, ABCA13, ABCB10, ABCB11, ABCC2, ABCC4, ABHD11, ABHD15, ACE2, ACMSD, ACOT2, ACOT4, ACOX2, ACP2, ACP7, ACSL6, ACTG2, ADAMTSL5, ADD2, ADGRG2, ADORA2A, ADTRP, AFP, AGBL4, AGT, AGTR1, AGXT, AKR1B15, AKR1C1, AKR1C2, AKR1E2, ALB, ALDH3A1, ALKAL2, ALX1, ALX3, AMD1, AMER1, AMN, AMY1C, ANGPTL7, ANKFN1, ANKRD34A, ANO7, ANXA10, ANXA6, ANXA8, ANXA8L1, AQP2, AQP4, AQP5, AQP6, ARC, ARL6, ARL9, ARSF, ART3, ASB4, ASB8, ASB9, ATP12A, ATP13A5, ATP2B2, ATP6AP1, ATP6V1C1, ATP6V1G1, B3GALT5, B4GALNT2, B4GALNT4, BAIAP2L1, BARX1, BCAN, BCAS4, BCHE, BCL2L1, BCL2L10, BCL2L14, BEGAIN, BEND5, BMAL2, BMP2, BPI, BRINP2, BTG3, C10orf67, C10orf90, C11orf87, C12orf56, C1QL4, C1orf116, C4BPB, C6orf15, CA9, CACNA1B, CADM2, CALCR, CAPN6, CAPNS2, CAPS, CBLN2, CCDC190, CCDC33, CCDC68, CCKBR, CCL20, CCL28, CCSAP, CD163L1, CD1A, CD1E, CD207, CDCA7, CDH19, CDHR5, CFAP298, CFAP65, CHI3L2, CHRDL2, CHRM3, CHRNA9, CHRNB2, CHST4, CIMIP2B, CITED2, CLCA2, CLCN4, CLCNKA, CLDN10, CLDN16, CLDN2, CLDN6, CLDND1, CLIC3, CMTM5, CNGB1, CNKSR3, CNTN5, COCH, COL11A2, COL23A1, COL26A1, COL27A1, COL4A6, COL6A5, COLGALT2, COX6A2, CP, CPA4, CPB1, CR2, CRIPTO, CRISPLD1, CRYAB, CRYM, CSAG3, CST4, CSTA, CTNNA2, CTSD, CTSE, CTSV, CWH43, CXADR, CXCL1, CXCL13, CXCL14, CXCL3, CXCL5, CXCL6, CXCL8, CYP24A1, CYP27C1, CYP2A6, CYP2A7, CYP39A1, CYP4F12, CYP4F22, DAPL1, DAZL, DBNDD1, DCAF12L2, DCAF6, DDIT4, DDN, DDX25, DDX50, DEFB1, DHRS7B, DIO3, DIPK1C, DKK1, DKK4, DLX1, DLX2, DLX5, DLX6, DMBT1, DMRTA1, DNAH11, DNAH14, DNAJA2, DNAJB13, DNER, DPYSL4, DRC4, DSC3, DSG1, DSG3, DUOXA1, EEF1G, EFHC2, EGR4, ELAC1, ELANE, ELF5, ELFN2, EMILIN3, EMP2, EN1, ENPP3, EPHB3, EPS15L1, ERBB2, ERICH5, ERRFI1, ETNPPL, ETV3L, FABP7, FADS6, FAIM2, FAM177B, FAM3D, FAM86B1, FAXDC2, FBN3, FBXL13, FBXW10, FCGBP, FDCSP, FERMT1, FGF10, FGF9, FGL1, FLOT2, FNDC5, FOXE1, FRMPD1, FSD1, FTCD, FZD9, GABBR2, GABRB3, GABRP, GABRQ, GAD1, GALNT17, GCA, GCM1, GCNT3, GDF5, GDPD3, GFAP, GFRA3, GHRHR, GINS4, GJB3, GJB4, GJB5, GJB6, GLYATL2, GORAB, GPC2, GPC3, GPLD1, GPR12, GPR156, GPR6, GPR63, GRIA1, GRIK1, GRINA, GSE1, GSTA1, GSTP1, HABP2, HAPLN2, HCN1, HDAC11, HDAC4, HEPHL1, HFM1, HIF3A, HMGCS2, HMSD, HORMAD1, HOXA13, HOXA9, HOXB9, HOXC12, HRK, HS6ST2, HSD17B1, HTR2A, HTR3A, IGF2BP3, IKZF2, IL12A, IL12RB2, IL1R2, IL20RB, IL22RA2, INSYN2A, IP6K3, IRX6, ISCA1, ISYNA1, ITIH2, ITPRID1, KBTBD12, KCNC1, KCNF1, KCNG3, KCNH2, KCNH6, KCNK17, KCNK3, KCNQ2, KCNQ4, KCNS1, KDM7A, KHDRBS3, KIRREL2, KIRREL3, KL, KLHL34, KLK10, KLK13, KLK5, KLK6, KLK8, KRT16, KRT18, KRT5, KRT6A, KRT6B, KRT6C, KRT8, KRT81, KRT9, KYNU, L3MBTL4, LAMB3, LAMC2, LBP, LCMT1, LCN1, LCNL1, LCT, LDHB, LGR5, LHFPL4, LIN7A, LIPG, LMO1, LMO4, LMOD3, LONP2, LPAR3, LPO, LRRC37A3, LRRC63, LTF, LY6D, LYZL2, MAP6D1, MAP7D2, MAPK3, MAPK4, MARCO, MAT1A, MATN4, MCTP2, MDGA2, MEI4, MELTF, MESP1, MEX3A, MGAM, MIA, MICB, MID1, MKRN1, MMP12, MMP20, MMP24, MMP7, MOGAT2, MPZL1, MRAP2, MROH6, MSANTD3, MT1A, MT1M, MT1X, MT3, MTTP, MUC13, MXI1, MYBPC1, MYC, MYCL, MYEOV, MYO3B, NAP1L2, NCAM1, NCAN, NCMAP, NDUFB9, NECAB1, NELFCD, NHERF2, NIM1K, NIPAL4, NKX2-5, NKX6-2, NLGN4X, NOL4, NOTUM, NOXO1, NPAS2, NPFFR2, NPM2, NPPC, NPTX1, NPW, NPY4R, NR5A1, NRXN1, NSG2, NSMCE2, NTF3, NUP133, OBP2B, OBSCN, OCA2, ODAM, OGDHL, OLAH, OPRD1, OPRK1, ORAI3, ORM1, OSR1, OSR2, OXCT2, PAQR5, PBX4, PCDH8, PCDHA5, PCDHA7, PCDHB2, PCDHB6, PCDHB8, PCDHB9, PCDHGA1, PCDHGA8, PCP4, PCSK1, PDE4B, PDE9A, PDGFB, PDHB, PDK1, PEBP4, PEDS1, PFKP, PGA4, PGLYRP2, PHGDH, PI15, PI3, PIP, PIWIL4, PKP1, PLA2G2A, PLA2G4E, PLAC8L1, PLEC, PLP1, PM20D2, PMEL, PNLDC1, PNLIPRP2, PNMA3, PNMA6A, POLR1E, PON1, POPDC3, POTEF, POU3F2, PPARGC1A, PPARGC1B, PPFIA4, PPP1R14C, PPT1, PRKAG3, PRMT8, PRSS12, PRSS3, PRTFDC1, PSAT1, PSG9, PSORS1C2, PTGDR2, PTGER3, PTHLH, PTPRZ1, PUS7L, PYDC1, RAB4A, RAD1, RAET1L, RAG1, RARRES1, RASD2, RASGEF1C, RASL10B, RASSF6, RCN1, RELB, RGMA, RGN, RGR, RGS16, RGS20, RHCG, RHEX, RIMS1, RNF139, RNF182, RNF183, RNF223, ROPN1, ROPN1B, ROS1, RPL18A, RPS12, RPS27, RPS27A, RPS3A, RRM2B, RYK, RYR1, RYR3, S100A2, S100A8, S100A9, S100B, SAP18, SATB2, SBSN, SBSPON, SCEL, SCGN, SCRG1, SEC14L4, SEMA3G, SERPINB5, SERPINI2, SEZ6, SEZ6L, SGK3, SH3GL2, SH3GL3, SHC3, SHC4, SHISA7, SLC12A1, SLC15A2, SLC16A1, SLC23A2, SLC25A18, SLC25A37, SLC25A48, SLC26A3, SLC26A9, SLC27A3, SLC2A12, SLC39A12, SLC3A1, SLC47A1, SLC4A4, SLC52A1, SLC5A1, SLC5A12, SLC5A9, SLC60A1, SLC66A3, SLC6A15, SLC6A2, SLC7A11, SLC9A8, SLCO1A2, SLCO5A1, SLITRK6, SMC1B, SNAP91, SNORC, SNTG2, SORCS1, SOSTDC1, SOX11, SOX6, SOX8, SOX9, SPAG6, SPATA2, SPIB, SPINK1, SPX, SRD5A2, SRSF12, STAC, STK33, STMN4, STX16, STX19, STXBP6, SULT1E1, SYCE1, SYCE1L, SYT8, TAF1A, TAF5L, TAFA3, TAFA4, TAGLN3, TAL2, TAT, TCIM, TCL1A, TCN1, TCP11, TDRD1, TDRD12, TDRD9, TENM1, TET1, TEX38, TF, TFDP3, TGM5, TH, THAP12, THEM6, TINCR, TIPRL, TLCD1, TLX1, TMCC2, TMEM171, TMEM213, TMEM229B, TMEM61, TMEM71, TMEM72, TMOD1, TMPRSS5, TMSB15A, TMSB15B, TNF, TPH1, TREX2, TRIM15, TRIM2, TRIM62, TRIM67, TRIM72, TRPM8, TSPAN8, TSPEAR, TTC13, TTC39A, TTC39B, TTLL4, TTYH1, TUBA3D, TUBB2B, TUBB4A, TWF1, TYW2, UBD, UBE2F, UCHL1, UCK2, UCP1, UCP3, UGT2B11, UGT2B17, UGT2B7, UGT8, ULBP1, UNC13A, UROC1, USH1C, USP26, USP6, UTS2B, VASH2, VAV2, VGLL1, VLDLR, VSNL1, VSTM5, VWDE, WASHC5, WDR49, WDR72, WFDC6, WNK2, WNK3, WNT11, WNT6, WT1, WWP1, XDH, XK, ZBTB7A, ZFR2, ZIC1, ZMAT4, ZNF217, ZNF343, ZNF385B, ZNF462, ZNF496, ZNF560, ZNF695, ZNF92
Column: mmc4.xlsx-MCPAPvsREST_RAWDEgenes-Genes

Paper: PMC9028992 (part 1 of 3)
